Paper: PMC3159444
Gene lists read by software from the paper's tables and supplementary files (Rummagene). Names were converted to human gene symbols, whatever the organism studied; row order is not kept.

Column: supp_gkr242_nar-00636-h-2011-File007.doc-1-Human_gene
Caption: Supplementary Data
Genes (62): CHD2 ATAD2 CHD8 INO80 RFC5 ATAD2B CHD6 TBL1Y RYR2 SLC10A7 TUFM SRCAP EYS SMARCA2 CHD3 SMARCA4 POLR3B ACACB RAD54L2 PTPN21 CHD9 COPS6 EIF5B RAD54L EP400 MCM5 RAD54B POLR2B CHD4 RFC4 SSBP2 MCM2 ERCC6 CHD1 CHD5 ATP6V1A EEF2 MCM8 ADRB2 ABCC6 GUF1 DMC1 SMARCAD1 POLD1 HELLS REV3L SLC30A5 POLR1A PRPF8 CHD7 FAM117B MCM6 MCM7 BTAF1 SMARCAL1 MTIF2 DYNC2H1 POLR2A RRM1 RTCB IQCH EIF4A2

Column: gkr242.nxml--Human_gene
Caption: **Table 1**  Selected results of medical significancePRPF8POLD1FANCALMNASMAR-CAL1VCPCYP11B2SPG7
Genes (7): PRPF8 LMNA SPG7 FANCA VCP CYP11B2 POLD1
